Paper: PMC13586066
Gene lists read by software from the paper's tables and supplementary files (Rummagene). Names were converted to human gene symbols, whatever the organism studied; row order is not kept.

Column: v1.xml-TABLE_2-Plasma
Genes (12): A2M CCL11 CCL14 CCL16 CCL18 CCL2 CCL25 CRP CXCL16 ENO1 MMP7 SERPINE1

Column: v1.xml-TABLE_2-Unnamed_3
Genes (24): CCL11 CCL16 CCL20 CCL23 CCL25 CCL5 CCL8 CRP CXCL10 CXCL13 CXCL14 GFAP ICAM1 IL12B IL16 IL17A IL17B IL17F IL2 IL22 IL5 IL9 MMP10 MMP9

Column: ACN3-9999-0-s009.csv--Unnamed_1
Genes (1281): A2M A2ML1 AAGAB ACADL ACADM ACADSB ACADVL ACAN ACAT1 ACAT2 ACE ACHE ACP1 ACP2 ACP6 ADAM10 ADAM11 ADAM12 ADAM15 ADAM17 ADAM19 ADAM22 ADAM23 ADAM29 ADAM30 ADAM32 ADAM9 ADGRB3 ADGRF5 ADGRG2 ADIPOQ ADM2 AFM AGER AGRN AGRP AGT AIF1L AIFM1 ALCAM ALDH6A1 ANG ANGPT1 ANGPT2 ANGPTL3 ANGPTL8 ANXA10 ANXA11 ANXA13 ANXA3 ANXA4 ANXA5 ANXA6 ANXA7 ANXA8 ANXA9 APAF1 APCS APLP1 APLP2 APMAP APOA1 APOA2 APOA4 APOA5 APOB APOC1 APOC2 APOC3 APOF APOL1 APP APPL1 APTX AQP4 ARFIP2 ASAH2 ASF1A ASH1L ASIP ASL ATOX1 ATP1B1 ATXN3 B2M BAG2 BAG4 BAG5 BAIAP2 BCAM BCAN BCAP29 BCAT2 BCHE BCL6 BDNF BECN1 BGLAP BGN BIN1 BMP2 BMP4 BMPR2 BMX BNIP3L BPHL BST2 C1QC C1QL1 C1QTNF3 C1QTNF9 C3 C5 C9 CAB39 CABP7 CACNA2D3 CACYBP CADM2 CADM3 CALB1 CALB2 CALCB CALCOCO2 CALY CAMK1 CAMKK1 CAMP CANT1 CAPG CAPN2 CAPNS1 CAPZA1 CARHSP1 CASP2 CASP3 CASP8 CASQ2 CAT CBS CCK CCL11 CCL14 CCL15 CCL16 CCL17 CCL18 CCL19 CCL2 CCL20 CCL21 CCL23 CCL25 CCL28 CCL3 CCL5 CCL8 CCN2 CCNB1 CD109 CD177 CD1D CD2 CD200 CD200R1 CD200R1L CD207 CD244 CD248 CD274 CD320 CD33 CD36 CD37 CD3G CD40LG CD44 CD48 CD5 CD58 CD63 CD68 CD69 CD7 CD70 CD72 CD79A CD79B CD80 CD81 CD86 CD8A CD9 CD93 CD96 CDC25A CDC37 CDH1 CDH11 CDH12 CDH17 CDH5 CDH7 CDHR1 CDHR3 CDON CDSN CEACAM21 CEACAM3 CEACAM7 CEACAM8 CERS5 CFB CFHR1 CFHR2 CFHR3 CFHR4 CFHR5 CHAD CHGB CHIT1 CHKB CHMP2A CHMP2B CHP1 CHRD CKAP4 CKB CKMT2 CLEC10A CLEC12A CLEC1B CLEC2A CLEC2B CLEC2L CLEC4A CLEC4C CLEC6A CLINT1 CLSTN1 CNMD CNN1 CNTN1 CNTN2 CNTN4 CNTN5 COLEC11 COLEC12 COMT CPLX2 CPOX CR1 CR2 CRABP2 CREBBP CRH CRHBP CRNN CROT CRP CRTAM CSF1R CSF2 CSF2RA CSF2RB CSF3 CSGALNACT2 CSPG4 CSRP3 CST2 CST3 CST4 CST5 CST8 CTLA4 CTNNA2 CTRB1 CTRB2 CTSA CTSB CTSE CTSF CTSH CTSK CTSS CTSV CTSZ CUBN CXCL10 CXCL11 CXCL13 CXCL16 CXCL17 CXCL5 CXCL6 CXCL8 CYB5A CYB5D2 CYCS CYGB CYP3A4 CYTH4 CYTIP DAG1 DCTPP1 DCXR DDR1 DDR2 DECR2 DERL1 DHH DMKN DNM2 DOT1L DRAXIN DSC2 DSC3 DSCAM DSG3 DSTN EBI3 ECH1 EDA EDA2R EDAR EDN2 EFNB2 EFNB3 EGFLAM EGFR EHBP1 EHD4 EHMT2 EID3 ELANE ELMO1 EMC1 ENGASE ENO1 ENOX2 EPHA1 EPOR ERAP2 ERLEC1 ERMAP ERP27 ERP29 ERVV-1 ESM1 ESRRA ETHE1 EXOSC1 EXOSC3 EXOSC8 EZR F11 F3 F7 F9 FAAH2 FABP1 FABP12 FABP2 FABP3 FABP4 FABP5 FABP6 FAF2 FAM174A FAP FAS FASLG FASN FAXDC2 FCAMR FCER2 FCN2 FDCSP FEN1 FERMT3 FETUB FGF1 FGF16 FGF17 FGF18 FGF19 FGF2 FGF20 FGF23 FGF4 FGF6 FGF7 FGF8 FGF9 FGFBP3 FGFR2 FIBCD1 FIS1 FLNA FLT1 FLT4 FMOD FMR1 FOLH1 FOLR2 FTL FUT5 FUT8 FXN G0S2 GAA GABARAP GABBR1 GABBR2 GAD1 GAGE2A GAGE2D GAN GAP43 GBP1 GCG GCLM GDNF GFAP GFER GFRA1 GGPS1 GH1 GHR GHRH GHRL GIP GJA1 GJA8 GJD2 GLIPR1 GLUL GM2A GMFB GMFG GMNN GMPR2 GMPS GNLY GOLM1 GP1BA GP5 GP6 GPC1 GPC2 GPC3 GPC4 GPC5 GPN1 GRAMD1C GRAP2 GRB10 GRB2 GREM1 GREM2 GRID1 GRID2 GRN GRP GSTZ1 GUCA1A GUCA1B GUK1 GZMA GZMH HAMP HAO1 HAPLN1 HAPLN4 HBQ1 HCN1 HDAC2 HEBP1 HGD HGF HIF1AN HINT2 HLA-DQA2 HMG20B HMGCS1 HMOX1 HP HPGDS HPRT1 HPSE HRC HRG HS3ST3B1 HS3ST4 HS6ST1 HS6ST3 HSD17B11 HSP90AA1 HSP90B1 HSPA13 HSPA9 HTATIP2 HTN1 HYAL1 ICAM1 ICAM4 ICAM5 IDUA IFIT2 IFIT3 IFNA1 IFNA10 IFNA16 IFNA21 IFNA4 IFNA6 IFNA7 IFNA8 IFNB1 IFNGR1 IFNGR2 IFNL1 IFNL3 IFNLR1 IFNW1 IGBP1 IGF1 IGFBP1 IGFBP2 IGFBP3 IGLON5 IGSF3 IL10 IL10RA IL12B IL12RB2 IL15 IL15RA IL16 IL17A IL17B IL17C IL17D IL17F IL18 IL18BP IL18R1 IL19 IL1A IL1R2 IL1RAP IL1RN IL2 IL20 IL20RA IL20RB IL21 IL22 IL22RA2 IL24 IL25 IL26 IL2RB IL31 IL32 IL36G IL3RA IL4R IL5RA IL6R IL7R IL9 ILF2 INS INSIG1 INSR INSRR IRAG2 IRAK4 IRF1 IRF2 IRF3 IRF4 IRF6 IRF9 ISL1 ISM1 ITGA2 ITGAL ITGB2 ITGB5 ITGB6 ITGB7 ITIH1 ITIH3 ITIH5 JCHAIN JPH1 JPH4 KARS1 KAT2A KBTBD11 KDR KIFBP KIR2DL1 KIT KITLG KL KLF4 KLK10 KLK11 KLK13 KLK5 KLK8 KLK9 KLKB1 KLRB1 KMT2C KMT5C KREMEN1 KRT1 KRT16 KRT17 KRT18 KRT19 KRT20 KRT72 KRTAP2-4 KRTDAP L3MBTL2 LAD1 LAG3 LAIR1 LAIR2 LAMC2 LAMP1 LCAT LCMT1 LCP1 LDHA LDHB LDHC LDLR LDLRAP1 LEAP2 LECT2 LEFTY2 LEMD1 LEP LEPR LETMD1 LHB LHCGR LIPK LIPN LMOD1 LOXL2 LOXL3 LPCAT2 LPO LRP1 LRP11 LRP12 LRP2 LRP4 LRP8 LSAMP LST1 LTB4R LTBP4 LUM LY6G6C LY6G6D LY75 LYG1 LYG2 LYPD1 LYPD3 LYPLAL1 LYVE1 LYZL2 MADCAM1 MAGEA10 MAGEA8 MAGI2 MAN1A2 MAN1C1 MANF MANSC1 MANSC4 MAPKAPK2 MAPKAPK3 MAPRE1 MAPRE2 MAPT MARCO MARK3 MAT2B MATN2 MATN3 MB MBD1 MBD4 MBL2 MBTPS1 MCCD1 MCEE MDGA2 MDH1 MDH2 MED4 MEGF10 MEPE METAP2 METTL24 MFAP2 MFAP4 MFAP5 MFGE8 MFN1 MGAT1 MGAT2 MGAT4B MGAT4C MIA MICA MICU3 MIF MILR1 MLEC MLN MLYCD MMP10 MMP12 MMP13 MMP14 MMP16 MMP7 MMP9 MNX1 MOB1B MPDZ MPL MPO MPP7 MPPED2 MPZ MPZL1 MRAP2 MRC1 MREG MSLN MSR1 MSRA MSRB2 MSRB3 MTFR1 MTHFD1 MTHFSD MTMR6 MTX2 MUC1 MUC16 MUCL1 MUSK MVK MXI1 MXRA7 MXRA8 MYC MYCT1 MYDGF MYOC MYSM1 MZB1 NAB2 NAGLU NANS NAPA NAPG NBL1 NBR1 NCALD NCAM1 NCAM2 NCAN NCF1 NCF2 NCK1 NCK2 NCR1 NCR3 NCR3LG1 NECTIN2 NECTIN3 NECTIN4 NEFH NEFL NENF NEO1 NET1 NETO2 NEU1 NFASC NFKBIA NFKBIB NFU1 NGF NGFR NGRN NHLRC3 NIT2 NKIRAS1 NKIRAS2 NLGN1 NLGN2 NLGN3 NLGN4X NMB NMI NMRAL1 NODAL NOTCH2 NOTUM NPDC1 NPPB NPTN NPTXR NPW NRG1 NRG2 NRG3 NRG4 NRP1 NRP2 NRSN1 NRXN1 NRXN3 NSDHL NTF4 NTM NTN1 NTN4 NTNG1 NTRK2 NTRK3 NUDT16L1 NUTF2 NXF1 OAF OAZ1 OBP2B OLA1 OLFM1 OLFML1 OMD OMG OMP OOSP2 OPALIN OPHN1 OSBPL9 OSM OSMR OSTM1 OSTN OTOR OVCA2 OXT PA2G4 PAFAH1B2 PAFAH2 PAPPA PCDH10 PCDH8 PCDH9 PCDHA7 PCDHAC1 PCDHAC2 PCDHB10 PCDHB2 PCDHGA10 PCDHGA12 PCDHGC5 PCOLCE PCOLCE2 PCSK1 PCSK1N PCSK2 PCSK7 PCSK9 PCYOX1 PDCD1 PDCD4 PDCD5 PDCD6IP PDGFB PDGFC PDGFD PDGFRA PDGFRB PDGFRL PDYN PEA15 PEAR1 PEBP1 PEF1 PELO PENK PES1 PEX14 PEX5 PF4V1 PFDN1 PFDN2 PFN2 PGAM2 PGF PGK1 PGK2 PGLYRP1 PGM1 PGM2 PGR PGRMC1 PHEX PI3 PIANP PILRA PIP4K2A PIR PIWIL1 PKP2 PLA1A PLA2G1B PLA2G2A PLA2G7 PLA2R1 PLAAT4 PLD3 PLEK PLOD2 PLS1 PLSCR3 PLXDC2 PLXNA1 PLXNA4 PLXNB2 PLXNB3 PLXNC1 PLXND1 PMEL PMM1 PMM2 PMP2 PMS2 PMVK PNLIPRP2 PNOC PNP POFUT3 POGLUT1 POMC POMGNT1 POMGNT2 POSTN POTEG PPARA PPARGC1A PPBP PPCDC PPFIA1 PPP3R1 PPY PRCP PRDM4 PRDX1 PRDX5 PRDX6 PRG2 PRG3 PRL PRLR PROC PRPSAP1 PRPSAP2 PRSS1 PRSS22 PRSS8 PRTN3 PSAT1 PSD2 PSPN PSTPIP1 PTGDS PTGES2 PTGES3 PTGFRN PTGR1 PTGR3 PTH2 PTK2 PTN PTTG1 PXDN PXDNL PYY QPCT RARRES1 RCAN1 REG1A REN RETN REXO2 RHOT1 RIPPLY1 RLN3 RMDN1 RMDN3 RNGTT RPS27A RXFP1 S100A13 S100A14 S100A16 S100A2 S100A5 S100A6 S100P S100Z SAA2 SAA4 SAYSD1 SCAMP5 SCAND1 SCG3 SCGB1D2 SCGB3A1 SCIMP SCN2B SCT SDCBP SDF2 SEC22A SELENOW SELL SELP SEPSECS SEPTIN3 SERF2 SERPINA1 SERPINA12 SERPINA4 SERPINA6 SERPINA7 SERPINB4 SERPINB5 SERPINE1 SERPINE2 SERPING1 SERPINI2 SETD2 SETMAR SFTA2 SGTA SH2D1B SH3GL2 SH3GL3 SH3GLB1 SHARPIN SHC1 SHC2 SHISAL2A SIAE SIGIRR SIGLEC1 SIGLEC9 SLAMF1 SLC14A2 SLC16A3 SLC26A11 SLC26A5 SLC3A1 SLC5A5 SLC5A8 SLC6A14 SLC6A9 SLCO5A1 SMAP1 SMARCC1 SMOC1 SMPD1 SMTN SMYD2 SNAP29 SNAPIN SNCAIP SNPH SNTA1 SNU13 SNUPN SOD3 SORBS3 SORD SORT1 SOST SOSTDC1 SPARC SPART SPAST SPG21 SPHK1 SPHK2 SPN SPON1 SPP1 SPRED1 SPTAN1 SRI SSTR1 ST6GALNAC3 ST6GALNAC5 ST6GALNAC6 ST8SIA2 ST8SIA3 ST8SIA6 STATH STC1 STC2 STIP1 STMN1 STMN2 STMN3 STOM STX10 STX12 STX18 STX1A STX1B STX3 STX4 STX7 STX8 STXBP6 SULF2 SULT1E1 SVEP1 SYF2 SYN3 SYNGR3 SYT11 SYT2 SYT4 SYT5 SYT7 SYT8 SYT9 TACSTD2 TAGLN TAGLN2 TAGLN3 TAPBP TARBP2 TARDBP TARS1 TBCA TBCB TBCE TCN2 TEK TESC TFPI TFR2 TFRC TG TGFB2 TGFBR1 TGFBR2 TGFBR3 THBS1 THPO THRA THSD1 THSD7A TIAM1 TICAM2 TIFA TIMM10B TIMM21 TIMM8A TIMP3 TIMP4 TJP1 TKT TLR1 TLR2 TLR3 TLR4 TLR5 TMEFF1 TNF TNFAIP6 TNFAIP8 TNFRSF10A TNFRSF10B TNFRSF11B TNFRSF12A TNFRSF14 TNFRSF17 TNFRSF18 TNFRSF19 TNFRSF1A TNFRSF1B TNFRSF21 TNFRSF4 TNFRSF6B TNFRSF9 TNFSF11 TNFSF12 TNFSF13B TNFSF14 TNFSF9 TNKS TNMD TOR1AIP1 TOR1AIP2 TPPP2 TPT1 TRA2B TRABD2A TRAF4 TRAPPC4 TRAT1 TREM1 TREM2 TREML2 TSN TSNARE1 TTC1 TTC17 TTC9B TTL TTN TXN TXNDC11 U2AF2 UBD UBQLN2 UBQLN3 UBQLN4 UNC5A UNC5B UNC5D USO1 VAMP1 VAMP2 VAMP3 VAMP4 VAMP7 VAMP8 VAPA VAPB VASP VAT1 VCAM1 VEGFA VEGFB VEGFD VIL1 VIP VNN2 VOPP1 VPS25 VTI1A VTI1B VWA2 VWC2 WWP1 XCL2 XG YBX1

Column: ACN3-9999-0-s003.csv--Unnamed_1
Genes (1440): A2M A2ML1 AAGAB ABHD10 ACADL ACADM ACADSB ACADVL ACAN ACAT1 ACAT2 ACE ACHE ACP1 ACP2 ACP6 ADAM10 ADAM11 ADAM12 ADAM15 ADAM17 ADAM19 ADAM22 ADAM23 ADAM29 ADAM30 ADAM32 ADAM7 ADAM9 ADCYAP1 ADGRB3 ADGRF5 ADGRG2 ADIPOQ ADM2 AFM AFP AGER AGRN AGRP AGT AIF1L AIFM1 ALCAM ALDH6A1 ALOX15B ANG ANGPT1 ANGPT2 ANGPTL3 ANGPTL8 ANXA10 ANXA11 ANXA13 ANXA3 ANXA4 ANXA5 ANXA6 ANXA7 ANXA8 ANXA9 APAF1 APCS APLP1 APLP2 APMAP APOA1 APOA2 APOA4 APOA5 APOB APOC1 APOC2 APOC3 APOF APOL1 APOL3 APP APPL1 APTX AQP4 ARFIP1 ARFIP2 ARG1 ARL6IP5 ASAH1 ASAH2 ASF1A ASH1L ASIP ASL ATOX1 ATP1B1 ATXN3 B2M BAD BAG1 BAG2 BAG4 BAG5 BAIAP2 BCAM BCAN BCAP29 BCAT2 BCHE BCL10 BCL6 BDNF BECN1 BGLAP BGN BIN1 BMP15 BMP2 BMP4 BMPR1B BMPR2 BMX BNIP3L BPHL BPI BST2 C1QC C1QL1 C1QTNF3 C1QTNF9 C3 C5 C9 CAB39 CABP7 CACNA2D3 CACYBP CADM2 CADM3 CALB1 CALB2 CALCB CALCOCO2 CALR CALY CAMK1 CAMKK1 CAMP CANT1 CAPG CAPN2 CAPN3 CAPNS1 CAPZA1 CARHSP1 CASK CASP2 CASP3 CASP8 CASQ2 CAT CBS CCK CCL11 CCL14 CCL15 CCL16 CCL17 CCL18 CCL19 CCL2 CCL20 CCL21 CCL23 CCL24 CCL25 CCL28 CCL3 CCL5 CCL7 CCL8 CCN2 CCNB1 CD109 CD177 CD1D CD2 CD200 CD200R1 CD200R1L CD207 CD226 CD244 CD247 CD248 CD274 CD320 CD33 CD36 CD37 CD3E CD3G CD40LG CD44 CD48 CD5 CD58 CD63 CD68 CD69 CD7 CD70 CD72 CD74 CD79A CD79B CD80 CD81 CD86 CD8A CD9 CD93 CD96 CDC25A CDC37 CDH1 CDH11 CDH12 CDH17 CDH2 CDH5 CDH7 CDHR1 CDHR3 CDON CDSN CEACAM19 CEACAM20 CEACAM21 CEACAM3 CEACAM4 CEACAM7 CEACAM8 CFB CFHR1 CFHR2 CFHR3 CFHR4 CFHR5 CHAD CHGB CHIT1 CHKB CHMP2A CHMP2B CHMP3 CHP1 CHRD CKAP4 CKB CKMT2 CLCA1 CLEC10A CLEC12A CLEC1B CLEC2A CLEC2B CLEC2L CLEC4A CLEC4C CLEC6A CLINT1 CLSTN1 CLTC CNMD CNN1 CNTN1 CNTN2 CNTN4 CNTN5 COL2A1 COLEC11 COLEC12 COMT CPLX2 CPOX CR1 CR2 CRABP2 CREBBP CRH CRHBP CRNN CROT CRP CRTAM CSF1R CSF2 CSF2RA CSF2RB CSF3 CSGALNACT2 CSPG4 CSRP3 CST2 CST3 CST4 CST5 CST8 CTLA4 CTNNA2 CTRB1 CTRB2 CTSA CTSB CTSE CTSF CTSH CTSK CTSS CTSV CTSZ CUBN CXCL10 CXCL11 CXCL13 CXCL14 CXCL16 CXCL17 CXCL5 CXCL6 CXCL8 CYB5A CYB5D2 CYCS CYGB CYP3A4 CYTH4 CYTIP DAG1 DCBLD1 DCTPP1 DCXR DDR1 DDR2 DECR2 DEFA5 DERL1 DHH DMKN DNM2 DOT1L DRAXIN DSC2 DSC3 DSCAM DSG3 DSTN EBI3 ECH1 EDA EDA2R EDAR EDN2 EFNB2 EFNB3 EGFLAM EGFR EHBP1 EHD4 EHMT2 EID3 ELANE ELMO1 EMC1 ENGASE ENO1 ENOX2 EPHA1 EPO EPOR EQTN ERAP2 ERLEC1 ERMAP ERP27 ERP29 ERVV-1 ESM1 ESRRA ETHE1 EXOSC1 EXOSC3 EXOSC8 EZR F11 F3 F7 F9 FAAH2 FABP1 FABP12 FABP2 FABP3 FABP4 FABP5 FABP6 FAF2 FAM174A FANK1 FAP FAS FASLG FASN FAXDC2 FCAMR FCER2 FCN1 FCN2 FCN3 FDCSP FEN1 FERMT3 FETUB FGF1 FGF16 FGF17 FGF18 FGF19 FGF2 FGF20 FGF23 FGF6 FGF7 FGF8 FGF9 FGFBP1 FGFBP3 FGFR2 FGFR4 FIBCD1 FIBP FIS1 FLNA FLT1 FLT4 FMOD FMR1 FNDC4 FOLH1 FOLR2 FTL FUT5 FUT8 FXN G0S2 GAA GABARAP GABBR1 GABBR2 GAD1 GAGE2A GAGE2D GAN GAP43 GBP1 GCA GCG GCLM GDNF GFAP GFER GFRA1 GGPS1 GH1 GHDC GHR GHRH GHRL GIP GJA1 GJA8 GJD2 GLIPR1 GLUL GM2A GMFB GMFG GMNN GMPR2 GMPS GNLY GOLM1 GP1BA GP5 GP6 GPC1 GPC2 GPC3 GPC4 GPC5 GPN1 GRAP2 GRB10 GRB2 GREM1 GREM2 GRID1 GRID2 GRN GRP GSTZ1 GUCA1A GUCA1B GUK1 GZMA GZMH HADH HAMP HAO1 HAPLN1 HAPLN4 HBQ1 HCAR2 HCN1 HDAC2 HEBP1 HGD HGF HIF1A HIF1AN HINT1 HINT2 HLA-DQA2 HMG20B HMGCS1 HMOX1 HP HPGDS HPRT1 HPSE HRC HRG HS3ST3A1 HS3ST3B1 HS3ST4 HS6ST1 HS6ST3 HSD17B1 HSD17B11 HSP90AA1 HSP90B1 HSPA13 HSPA9 HTATIP2 HTN1 HYAL1 IBSP ICAM1 ICAM3 ICAM4 ICAM5 IDE IDUA IFIT2 IFIT3 IFNA1 IFNA10 IFNA16 IFNA21 IFNA4 IFNA6 IFNA7 IFNA8 IFNAR1 IFNB1 IFNG IFNGR1 IFNGR2 IFNL1 IFNL3 IFNLR1 IFNW1 IGBP1 IGF1 IGFBP1 IGFBP2 IGFBP3 IGLON5 IGSF3 IL10 IL10RA IL12B IL12RB2 IL15 IL15RA IL16 IL17A IL17B IL17C IL17D IL17F IL18 IL18BP IL18R1 IL19 IL1A IL1R2 IL1RAP IL1RN IL2 IL20 IL20RA IL20RB IL21 IL21R IL22 IL22RA2 IL24 IL25 IL26 IL2RA IL2RB IL2RG IL31 IL32 IL36G IL3RA IL4R IL5 IL5RA IL6 IL6R IL7R IL9 ILF2 ILF3 ILK INS INSIG1 INSR INSRR IRAG2 IRAK4 IRF1 IRF2 IRF3 IRF4 IRF6 IRF9 ISL1 ISM1 ITGA2 ITGAL ITGB2 ITGB5 ITGB6 ITGB7 ITIH1 ITIH3 ITIH5 ITLN1 ITSN1 JCHAIN JPH1 JPH3 JPH4 KARS1 KAT2A KBTBD11 KDR KIFBP KIR2DL1 KIT KITLG KL KLF4 KLK10 KLK11 KLK13 KLK14 KLK5 KLK8 KLK9 KLKB1 KLRB1 KMT2C KMT5C KREMEN1 KRT1 KRT16 KRT17 KRT18 KRT19 KRT20 KRT5 KRT72 KRTAP2-4 KRTDAP L3MBTL2 LAD1 LAG3 LAIR1 LAIR2 LAMC2 LAMP1 LCAT LCMT1 LCP1 LDHA LDHB LDHC LDLR LDLRAD4 LDLRAP1 LEAP2 LECT2 LEFTY2 LEMD1 LEP LEPR LETMD1 LHB LHCGR LIPK LIPN LMOD1 LONP1 LOXL2 LOXL3 LPCAT2 LPO LRP1 LRP11 LRP12 LRP2 LRP4 LRP8 LRPAP1 LSAMP LST1 LTB4R LTBP4 LUM LY6G6C LY6G6D LY75 LY9 LYG1 LYG2 LYPD1 LYPD3 LYPLAL1 LYVE1 LYZL2 MADCAM1 MAGEA10 MAGEA8 MAGI2 MAN1A2 MAN1C1 MANF MANSC1 MANSC4 MAP1LC3A MAPKAPK2 MAPKAPK3 MAPRE1 MAPRE2 MAPT MARCO MARK3 MAT2B MATN2 MATN3 MAZ MB MBD1 MBD4 MBL2 MBTPS1 MCCD1 MCEE MDGA2 MDH1 MDH2 MED4 MEGF10 METAP1 METAP2 METTL24 MFAP2 MFAP4 MFAP5 MFGE8 MFN1 MGA MGAT1 MGAT2 MGAT4B MGAT4C MIA MICA MICB MICU2 MICU3 MIF MILR1 MLEC MLN MLYCD MMP10 MMP12 MMP13 MMP14 MMP16 MMP20 MMP7 MMP8 MMP9 MNX1 MOB1A MOB1B MORF4L1 MPDZ MPL MPO MPP7 MPPED2 MPZ MPZL1 MRAP2 MRC1 MREG MSLN MSR1 MSRA MSRB2 MSRB3 MTFR1 MTHFD1 MTHFSD MTRF1L MTX2 MUC1 MUC16 MUCL1 MUSK MVK MX1 MXI1 MXRA7 MXRA8 MYC MYCT1 MYDGF MYOC MYSM1 MZB1 NAA10 NAB2 NACA NAGLU NANS NAPA NAPB NAPG NBL1 NBR1 NCALD NCAM1 NCAM2 NCAN NCF1 NCF2 NCK1 NCK2 NCR1 NCR3 NCR3LG1 NECTIN2 NECTIN3 NECTIN4 NEFH NEFL NENF NEO1 NET1 NETO1 NETO2 NEU1 NFASC NFKBIA NFKBIB NFU1 NGF NGFR NGRN NHLRC3 NIT2 NKIRAS1 NKIRAS2 NLGN1 NLGN2 NLGN3 NLGN4X NMB NMI NMRAL1 NODAL NOTCH2 NOTUM NPDC1 NPM1 NPPB NPTN NPTXR NPW NRG1 NRG2 NRG3 NRG4 NRP1 NRP2 NRSN1 NRXN1 NRXN3 NSDHL NT5C2 NTF4 NTM NTN1 NTN4 NTNG1 NTRK1 NTRK2 NTRK3 NTS NUCLEOLIN NUDT12 NUDT16L1 NUTF2 NXF1 NXPH3 OAF OAZ1 OBP2B OIT3 OLA1 OLFM1 OLFML1 OMD OMG OMP OOSP2 OPALIN OPCML OPHN1 OSBPL11 OSBPL9 OSM OSMR OSTF1 OSTM1 OSTN OTOR OTUB2 OVCA2 OXT PA2G4 PAFAH1B2 PAFAH1B3 PAFAH2 PAICS PAPPA PCDH10 PCDH8 PCDH9 PCDHA7 PCDHAC1 PCDHAC2 PCDHB10 PCDHB2 PCDHGA1 PCDHGA10 PCDHGA12 PCDHGA2 PCDHGC5 PCNP PCOLCE PCOLCE2 PCSK1 PCSK1N PCSK2 PCSK7 PCSK9 PCYOX1 PDCD1 PDCD4 PDCD5 PDCD6IP PDCL2 PDE1A PDGFA PDGFB PDGFC PDGFD PDGFRA PDGFRB PDGFRL PDYN PEA15 PEAR1 PEBP1 PECAM1 PEF1 PELO PENK PES1 PEX14 PEX5 PF4V1 PFDN1 PFDN2 PFN2 PGAM2 PGF PGK1 PGK2 PGLYRP1 PGM1 PGM2 PGR PGRMC1 PGRMC2 PHEX PI3 PIANP PIK3R1 PILRA PIP4K2A PIP4K2B PIR PIWIL1 PKP2 PLA1A PLA2G1B PLA2G2A PLA2G7 PLA2R1 PLAAT4 PLD3 PLEK PLOD2 PLS1 PLSCR3 PLVAP PLXDC2 PLXNA1 PLXNA4 PLXNB2 PLXNB3 PLXNC1 PLXND1 PMEL PMM1 PMM2 PMP2 PMS2 PMVK PNLIPRP2 PNMT PNOC PNP POFUT3 POGLUT1 POMC POMGNT1 POMGNT2 POSTN POTEG PPARA PPARGC1A PPBP PPCDC PPCS PPFIA1 PPP1R9B PPP3R1 PPY PRC1 PRCP PRDM4 PRDX1 PRDX5 PRDX6 PRG2 PRG3 PRL PRLR PROC PROK1 PROK2 PRPSAP1 PRPSAP2 PRSS1 PRSS22 PRSS8 PRTN3 PSAT1 PSD2 PSPN PSTPIP1 PTEN PTGDS PTGES2 PTGES3 PTGFRN PTGR1 PTGR3 PTH PTH2 PTK2 PTN PTTG1 PTX3 PXDN PXDNL PYY QPCT RARRES1 RBM17 RCAN1 REG1A REN RETN REXO2 RHOT1 RIPPLY1 RLN3 RMDN1 RMDN3 RNGTT RNPEP RPS27A RXFP1 S100A11 S100A12 S100A13 S100A14 S100A16 S100A2 S100A5 S100A6 S100A7 S100A9 S100P S100Z SAA1 SAA2 SAA4 SAP30 SAYSD1 SCAMP5 SCAND1 SCG3 SCGB1D2 SCGB3A1 SCGN SCIMP SCN2B SCP2D1 SCT SDCBP SDF2 SEC22A SELENOW SELL SELP SEMA3A SEPSECS SEPTIN3 SERF2 SERPINA1 SERPINA11 SERPINA12 SERPINA4 SERPINA6 SERPINA7 SERPINB13 SERPINB4 SERPINB5 SERPINE1 SERPINE2 SERPING1 SERPINH1 SERPINI2 SETD2 SETMAR SFTA2 SFTPB SGTA SH2D1B SH3GL2 SH3GL3 SH3GLB1 SH3GLB2 SHARPIN SHC1 SHC2 SHISAL2A SIAE SIGIRR SIGLEC1 SIGLEC6 SIGLEC9 SLAMF1 SLC14A2 SLC16A3 SLC26A11 SLC26A5 SLC3A1 SLC5A5 SLC5A8 SLC6A14 SLC6A9 SLCO5A1 SMAP1 SMARCC1 SMOC1 SMPD1 SMTN SMYD2 SNAP29 SNAPIN SNCA SNCAIP SNPH SNTA1 SNU13 SNUPN SOD3 SORBS3 SORD SOST SOSTDC1 SPARC SPART SPAST SPG21 SPHK1 SPHK2 SPN SPON1 SPP1 SPRED1 SPTAN1 SRI SRL SSB SSTR1 ST6GALNAC3 ST6GALNAC5 ST6GALNAC6 ST8SIA2 ST8SIA3 ST8SIA6 STAMBP STARD5 STATH STC1 STC2 STIM1 STIP1 STMN1 STMN2 STMN3 STOM STX10 STX12 STX18 STX1A STX1B STX3 STX4 STX7 STX8 STXBP6 SULF2 SULT1E1 SVEP1 SYF2 SYN3 SYNGR3 SYNJ2BP SYT11 SYT2 SYT4 SYT5 SYT7 SYT8 SYT9 TACSTD2 TAGLN TAGLN2 TAGLN3 TAPBP TARBP2 TARDBP TARS1 TBCA TBCB TBCE TCN1 TCN2 TEK TESC TFPI TFR2 TFRC TG TGFB2 TGFBR1 TGFBR2 THBS1 THPO THRA THSD1 THSD7A TIAL1 TIAM1 TICAM2 TIFA TIGIT TIMM10B TIMM21 TIMM50 TIMM8A TIMP3 TIMP4 TIRAP TJP1 TKT TLN2 TLR1 TLR10 TLR2 TLR3 TLR4 TLR5 TMEFF1 TNF TNFAIP3 TNFAIP6 TNFAIP8 TNFRSF10A TNFRSF10B TNFRSF11B TNFRSF12A TNFRSF14 TNFRSF17 TNFRSF18 TNFRSF19 TNFRSF1A TNFRSF1B TNFRSF21 TNFRSF4 TNFRSF6B TNFRSF9 TNFSF11 TNFSF12 TNFSF13B TNFSF14 TNFSF4 TNFSF9 TNKS TNMD TOR1AIP1 TOR1AIP2 TPPP2 TPT1 TRA2B TRABD2A TRAF4 TRAPPC4 TRAT1 TREM1 TREM2 TREML2 TRH TSLP TSN TSNARE1 TTC1 TTC17 TTC9B TTL TTN TXN TXNDC11 U2AF2 UBD UBE2F UBE2M UBQLN2 UBQLN3 UBQLN4 UNC5A UNC5B UNC5D USO1 VAMP1 VAMP2 VAMP3 VAMP4 VAMP7 VAMP8 VAPA VAPB VASP VAT1 VCAM1 VDR VEGFA VEGFB VEGFC VEGFD VIL1 VIP VLDLR VNN2 VOPP1 VPS25 VTI1A VTI1B VWA2 VWC2 WWP1 XCL2 XG XPO5 YBX1 ZG16

Column: ACN3-9999-0-s005.docx-0-Supplementary_Table_1_List_of_CSF_and_plasma_inflammatory_analytes_evaluated_and_estimated_limits_of_detection_LoD
Genes (58): BDNF C3 CCL14 CCL15 CCL17 CCL19 CCL2 CCL20 CCL23 CCL25 CCL28 CCL5 CCL7 CCL8 CRP CXCL10 CXCL11 CXCL13 CXCL14 CXCL17 CXCL5 EBI3 GFAP IL10 IL15 IL17A IL17B IL17C IL17D IL17F IL18 IL2 IL22 IL24 IL26 IL27 IL31 IL32 IL36G IL5 IL6 IL6R IL9 KITLG MMP10 MMP12 MMP13 MMP14 MMP16 MMP20 MMP7 MMP8 MMP9 SERPINE1 TIMP3 TIMP4 TNF VWA2

Column: ACN3-9999-0-s005.docx-3-Factor
Genes (12): CCL20 CCL25 CCL5 CCL8 CRP CXCL10 GFAP IL17A IL17B IL2 IL5 MMP10

Column: ACN3-9999-0-s005.docx-4-Factor
Genes (10): CCL23 CRP CXCL13 CXCL14 GFAP IL17A IL17B IL17F IL2 IL22

Column: ACN3-9999-0-s005.docx-7-Factor
Genes (12): CCL23 CCL25 CCL5 CRP CXCL10 GFAP IL17A IL17B IL2 IL22 IL5 MMP9
